Source: Rummagene, which extracts columns of genes from supplementary tables. Genes are given as human symbols even where the study used another organism, and not in the table's order.

Genes (75): AKAP13 ARMC3 ARMH4 ASB17 ATP8A1 BANF2 CACNB2 CAT CCDC25 CDH13 CDH19 CLIC5 CLSTN2 CPNE4 CSMD1 CTNNA2 DAB1 DAPK1 ELMO1 FDX1 GLIS3 GRIN2A GRM5 GRM7 GTSF1L ITPR2 KCND3 KCNK2 LAMA1 LMCD1 LPP MAML2 MAN2A1 MAP3K7 MSR1 MYO18B MYPN P3H2 PAMR1 PCDH15 PCNX1 PELI2 PKP1 PLPP4 PPP2R2B PTPRD PTPRT QSOX1 RBFOX1 RBMS3 RELN RIMS2 RIN3 RNF144A ROR1 RORA RYR3 SALL4 SEPTIN11 SGCZ SH3GL2 SLC1A2 SLC24A3 SNAP25 SNCAIP SORCS1 SUPT3H TGFBI THSD4 UNC5D USH2A WDFY4 WDR72 WWOX ZNF365
Column: v1.xml-Table_1-Genes

Paper: PMC3040594
